Paper: PMC10709897
Gene lists read by software from the paper's tables and supplementary files (Rummagene). Names were converted to human gene symbols, whatever the organism studied; row order is not kept.

Column: 12915_2023_1772_MOESM2_ESM.xlsx-S14_-_Marine_PSG-Gene
Caption: assembly for H. elegans (Fig. 1; Table 1; Additional file 1: Figs. S1 and S**2**)  Additional file 2: Table S1. Sequence data summary. Table S2. Estimated genome size statistics. Table S3. Genome assembly summary metrics. Table S4. K-mer completeness and QV statistics. Table S5. Gene annotation summary statistics. Table S6. RepeatMasker summary tables. Table S7. LTR Assembly Index results for each of the newly assembled genomes. Table S8. PhyloNet output for each reticulation value. Table S9. A summary of structural variants identified by Syri between sea snakes. Table S10. OrthoFinder summary statistics. Table S11. Orthogroup summary statistics. Table S12. PAML drop-out results for each single-copy ortholog. Table S13. BUSTED-PH results for each single-copy ortholog. Table S14. Selection testing results for marine-specific positively selected genes. Table S15. RELAX results for each single-copy ortholog. Table S16. Over-representation results generated by PANTHER. Table S17. REVIGO clustering of the 46 most specifically enriched GO terms
Genes (1282): AAMP, AAR2, ABAT, ABCB9, ABCC2, ABCD4, ABHD16A, ABRA, ABRAXAS1, ABT1, ACAA2, ACADSB, ACO2, ACOT8, ACSL1, ACSL4, ACTR10, ACY1, ADAMTS6, ADD2, ADGRA3, ADGRL2, ADGRL3, ADIPOR2, ADRA2B, AFTPH, AGXT, AIFM1, AIP, AK2, AKAP14, ALAS1, ALDH1A1, ALDOB, ALKAL2, ALKBH4, ALKBH6, ALKBH7, ALS2, ALYREF, AMH, AMMECR1, AMT, AMZ2, ANGPTL6, ANKRD11, ANKRD13D, ANKRD2, ANKRD33B, ANKRD40, ANKS3, ANXA3, AP1G1, APAF1, APEX2, APH1A, APLP2, AQR, ARFGAP2, ARFGAP3, ARFGEF2, ARG2, ARHGAP17, ARHGAP27, ARHGAP31, ARHGAP4, ARHGAP5, ARHGAP8, ARHGDIA, ARHGEF6, ARHGEF7, ARIH2, ARL13B, ARMH4, ASAH1, ASB2, ASB7, ASB9, ASCC1, ASIC4, ASMTL, ASPHD2, ASXL2, ASXL3, ATG101, ATG4D, ATG7, ATG9A, ATMIN, ATP13A2, ATP1B4, ATP2C2, ATP6V1C2, ATXN7L1, AXIN2, AZIN2, B4GALT4, BACE2, BACH1, BAG4, BAG6, BAIAP2, BAIAP2L2, BARHL1, BAX, BAZ1B, BAZ2A, BCAP31, BCAT1, BEAN1, BID, BIRC2, BLVRA, BMPER, BMPR1A, BMPR2, BNC1, BNIPL, BOC, BORCS7, BRD3, BRI3BP, BTBD17, BTC, BZW1, C1QL1, C1QL2, C1QL4, C1QTNF7, C3AR1, C5, C8G, CA14, CABYR, CALML4, CAMK1, CAMK1G, CAPG, CAPN10, CARD10, CARNS1, CARS2, CASK, CAVIN2, CAVIN4, CBARP, CBFA2T3, CBL, CBLN4, CC2D1A, CCDC134, CCDC137, CCDC14, CCDC142, CCDC172, CCDC185, CCDC43, CCDC47, CCDC87, CCDC90B, CCNI, CCNT2, CCNY, CCPG1, CCZ1, CD151, CD38, CD82, CDC26, CDHR1, CDK18, CDKL5, CDKN1C, CEBPZ, CENPL, CENPM, CEP57L1, CEP63, CERS1, CFAP36, CFAP77, CFDP1, CGREF1, CHAF1A, CHERP, CHMP2A, CHP1, CIAO2B, CIMIP2A, CIRSR, CKLF, CLCN4, CLCN5, CLDN8, CLEC3A, CLIC5, CLIP1, CLTB, CMC2, CMTM3, CMTR2, CNEP1R1, CNFN, CNN1, CNOT10, CNRIP1, CNTN4, COASY, COG1, COG3, COL14A1, COL17A1, COL18A1, COMMD6, COPS3, COPS5, COPS8, COQ10B, COQ2, CPB2, CPE, CPEB1, CPEB4, CPSF2, CRACR2B, CREG1, CRTAP, CRTC1, CRYL1, CRYZL1, CSNK1G2, CSRNP2, CTH, CTSL, CTU1, CWF19L1, CXCR3, CYSTM1, DAB2, DAG1, DAPK1, DAZAP2, DBH, DBNL, DBT, DCAF12, DCAKD, DCDC2, DCHS1, DCP1B, DCP2, DCUN1D4, DCUN1D5, DCXR, DDX1, DDX24, DDX42, DDX47, DDX56, DENND6A, DEPDC7, DET1, DGCR2, DGKZ, DHCR24, DHDDS, DHRS7B, DHX29, DHX33, DHX37, DIDO1, DLL4, DMAP1, DMPK, DNA2, DNAAF1, DNAAF2, DNAJB12, DNAJB14, DNAJB6, DNAJC18, DNAJC25, DNAJC27, DNAJC5G, DNAJC7, DNAL4, DNMT3A, DNPEP, DNTTIP2, DOHH, DPCD, DPF1, DPH3, DPH7, DR1, DRC12, DRC3, DRG1, DSP, DTNBP1, DTX4, DUSP12, DUSP14, DYRK1A, DYRK4, E2F2, E2F8, EDC3, EEF1AKMT1, EEF1AKMT2, EEF1E1, EFCAB14, EFEMP1, EFHD1, EFNB3, EFS, EGFLAM, EGR3, EHHADH, EIF2A, EIF2S1, EIF2S2, EIF3D, EIF5, EIF6, ELAC1, ELAC2, ELF1, ELF2, ELFN1, ELK3, ELOA, ELOF1, ELOVL4, ELP1, EMC10, EMC2, EME2, EMILIN3, EMP2, ENGASE, ENPP1, ENPP4, ENTPD1, ENTPD6, ENTPD7, EPB41L3, EPB41L5, EPDR1, EPHA1, EPHA4, EPN2, EPOP, ERBIN, ERCC3, ERFE, ERGIC3, ERICH1, ETFDH, ETFRF1, ETNPPL, ETV2, ETV6, EVX2, EXOSC1, EXOSC3, EXTL3, EYA2, F12, F2RL1, FAHD1, FAIM, FAM120B, FAM177B, FAM199X, FAM217B, FAM227A, FAM3B, FANCA, FANCE, FANCL, FASTKD1, FBXO16, FBXO3, FEZF2, FGFR4, FIG4, FILIP1, FILIP1L, FKBP3, FKBP8, FKRP, FKTN, FLVCR2, FN1, FNDC3B, FNIP1, FOXC2, FREM1, FRMD7, FSCN2, FSD1L, FTCD, FUNDC1, FURIN, FYB2, G3BP1, G6PC3, G6PD, GABRR1, GADD45A, GAL3ST3, GAS7, GATAD2A, GATB, GATD3, GCLM, GCM2, GCNA, GDNF, GFM2, GFRA1, GGT1, GHRH, GHSR, GIGYF2, GINM1, GINS1, GIP, GJB5, GJD4, GLG1, GLMN, GLT8D1, GLT8D2, GLYR1, GMNN, GNGT2, GOLPH3L, GORASP2, GOSR2, GP1BB, GPBP1, GPBP1L1, GPCPD1, GPHB5, GPR107, GPR137B, GPR143, GPR158, GPR160, GPR39, GRB2, GRK6, GRSF1, GRXCR2, GSDME, GSKIP, GTF2H3, GTF3C3, GTPBP3, GUCY2D, H6PD, HAAO, HACL1, HAGH, HAL, HAND2, HAO1, HAUS3, HDAC4, HEATR9, HEBP1, HEBP2, HELLS, HEMK2, HENMT1, HERC2, HERC3, HERPUD1, HHEX, HINFP, HIP1, HMBOX1, HMGCS1, HMGXB3, HMOX2, HNF4A, HNRNPH1, HNRNPH3, HOPX, HOXA11, HOXD11, HPDL, HPGD, HPS1, HPS6, HPSE, HPX, HSD17B4, HSDL1, HSPBP1, HSPD1, HTATSF1, HTR1D, HTR7, HYCC1, HYCC2, ICE2, IFFO1, IFT27, IGF2, IGFBP6, IGSF3, IKBKG, IKZF1, IL16, IL17B, IL1B, IL22, IMP4, INSIG1, INTS14, IPO11, IPO13, IREB2, IRF1, IRF8, IRX4, ISCU, ITGA8, ITGB2, ITIH6, JKAMP, JMJD1C, JMY, JPH3, JUN, KANSL3, KATNB1, KCNB2, KCNJ5, KCNJ6, KCNK12, KDM1B, KGD4, KIAA0586, KIAA1549, KIDINS220, KIF19, KIF23, KIF3C, KLC1, KLF11, KLF5, KLF7, KLHL8, KMT5B, KRT24, L1CAM, L3MBTL1, LAMB2, LAMC2, LAMTOR1, LARP4, LATS1, LAYN, LDHA, LDLRAD1, LEMD1, LEMD3, LHFPL6, LHPP, LHX8, LIMD1, LINGO1, LINGO4, LIX1, LMBRD1, LMBRD2, LMNB2, LMO4, LMOD1, LMTK1, LPCAT3, LPXN, LRFN1, LRFN5, LRRC23, LRRC28, LRRC4, LRRC42, LRRC46, LRRFIP2, LRRN1, LRRN2, LSM7, LTA4H, LZTR1, LZTS2, MAG, MAGT1, MAK, MAL2, MAN1B1, MAP2K1, MAP3K3, MAP4K5, MAP6D1, MAPK1IP1L, MAPKAPK5, MAPRE3, MARCKS, MATN1, MATR3, MBIP, MBNL1, MC2R, MCM3, MCM3AP, MCM8, MDH1, MDK, MDM4, MED20, MELK, MEOX2, MESD, METAP1D, METTL14, METTL21A, METTL21C, METTL5, MGAT2, MIB1, MICALL1, MICU2, MIDN, MIGA1, MINDY2, MIP, MITD1, MLEC, MLF1, MLH3, MLLT11, MLST8, MLYCD, MMP28, MMRN1, MMS19, MOB4, MOK, MORF4L1, MPHOSPH6, MRM1, MRPL11, MRPL42, MRPL51, MRPS35, MSANTD1, MTA3, MTAP, MTF1, MTIF2, MTM1, MTMR4, MUL1, MUSK, MXI1, MXRA8, MYF5, MYLIP, MYOF, MYRIP, NAA50, NAA60, NADK2, NANS, NAPA, NAT10, NCOA3, NCOA4, NCOA6, NDRG3, NDUFA13, NDUFAF1, NDUFAF3, NDUFB1, NDUFS7, NDUFV2, NECAB3, NECTIN1, NEIL2, NEK1, NEK9, NFATC1, NFATC4, NFKBIL1, NHLH1, NICN1, NIPAL4, NISCH, NKX6-1, NLRC3, NLRX1, NOD1, NOL9, NOP58, NOS2, NOSTRIN, NPAS2, NPEPL1, NPFFR1, NPHP3, NPHS2, NPR3, NR1D1, NR2C2AP, NRAP, NTN1, NTRK2, NUB1, NUDCD3, NUDT14, NUDT16, NUDT3, NUMB, NUP188, NUP43, NUS1, OAZ1, OBSL1, ODR4, OGDHL, OGFOD1, OGFOD3, ORAI2, ORC3, OSBPL10, OSBPL9, OSR1, OSR2, OSTF1, OTOP3, OTULINL, OXA1L, OXSM, P4HA2, PABPC1, PACSIN3, PALD1, PANX3, PAQR3, PARP9, PARVA, PATL2, PAXIP1, PCBP2, PCID2, PDCD11, PDCD2L, PDCD4, PDE7A, PDE8B, PDHX, PDIA6, PDK2, PDZD7, PDZRN3, PEX10, PEX26, PFKFB1, PGAM5, PHF14, PHF5A, PHF8, PHGDH, PHIP, PHLPP1, PI4K2B, PICK1, PIGF, PIGL, PIGN, PIH1D1, PIK3R4, PIK3R6, PITX2, PKDCC, PLA2G4C, PLAU, PLBD1, PLCH1, PLEKHA8, PLEKHG3, PLEKHG7, PLIN1, PLK3, PLP1, PLPP7, PLXNB3, PM20D2, PMM1, PMS1, PNN, PNPLA6, PNPO, POLDIP3, POLL, POLR1E, POLR3F, POP1, POP4, POP5, POU1F1, POU3F3, POU6F2, PPA1, PPARA, PPDPFL, PPFIBP2, PPM1D, PPM1F, PPM1K, PPP1R1B, PPP1R1C, PPP1R21, PPP1R3A, PPP1R3D, PPP1R3E, PPP1R42, PPP2R3B, PPP6C, PPP6R3, PQBP1, PRCP, PRDM10, PRDM13, PRELID2, PRICKLE4, PRIM1, PRKAA2, PRKCZ, PRMT5, PROSER3, PROX1, PRRC2C, PRRG2, PRTFDC1, PRUNE2, PSD2, PSD4, PSEN2, PSMA3, PSMB1, PSMB3, PSMC6, PSMG3, PSPC1, PSTK, PSTPIP1, PTCD2, PTCH1, PTGER1, PTGES3, PTGR3, PTPN1, PTPN6, PTPRF, PTPRN, PTTG1IP, PUDP, PVALEF, PXDC1, PXMP2, QDPR, RAB18, RAB19, RAB5IF, RAB7A, RABAC1, RACGAP1, RAD17, RAD23B, RAD51B, RAD54L, RAN, RANBP1, RANBP3L, RASSF1, RASSF10, RASSF2, RASSF3, RAVER1, RBM10, RBM47, RBM6, RBMX, RBP5, RBSN, RC3H1, RCBTB1, RCE1, RCOR1, RCOR3, RD3, RDH10, REN, RETREG3, REV1, RFFL, RFNG, RFT1, RFTN2, RFX5, RGP1, RGS10, RHOT1, RIC3, RIC8A, RIMKLB, RMDN3, RMND5A, RNF144B, RNF168, RNF34, RNF5, RP2, RPA2, RPAP1, RPE, RPL12, RPL36A, RPL7, RPP14, RPP21, RPS8, RRP12, RRP15, RRP1B, RTF1, RWDD3, RXFP3, RXRG, SAMD14, SAMM50, SAMTOR, SARNP, SASH3, SBF1, SCCPDH, SCG2, SCG5, SCMH1, SDR16C5, SEC22B, SEC24B, SEMA4B, SEMA6C, SENP7, SERGEF, SERINC5, SERPINE2, SERTAD2, SESN1, SESN3, SETD7, SFXN1, SFXN3, SGCA, SGCG, SGK2, SH2D3C, SH3D19, SH3PXD2A, SHB, SHCBP1, SHROOM1, SHTN1, SIK3, SIMC1, SIPA1L2, SIRT4, SIX2, SKA3, SKAP2, SLC12A7, SLC16A14, SLC1A2, SLC23A3, SLC24A5, SLC25A12, SLC25A16, SLC25A22, SLC25A3, SLC25A36, SLC25A42, SLC2A1, SLC38A5, SLC39A9, SLC41A2, SLC4A1AP, SLC52A2, SLC6A11, SLC71A1, SLC7A1, SLC7A14, SLCO5A1, SLITRK3, SMAD4, SMARCAL1, SMARCC2, SMARCE1, SMCO1, SMIM12, SMYD1, SMYD3, SNRNP40, SNRPB, SNX14, SNX17, SNX7, SOAT1, SOCS7, SON, SORBS2, SOWAHC, SOWAHD, SOX17, SP5, SPACA9, SPAG6, SPATA4, SPATS2L, SPCS3, SPIRE1, SPRYD7, SPSB3, SPTLC2, SRA1, SRF, SRI, SRP68, SRRM1, SSB, SSR3, SSRP1, SSUH2, SSX2IP, ST6GALNAC1, STARD3, STARD3NL, STARD4, STBD1, STK17B, STK36, STON2, STPG3, STRAP, STRN3, STXBP6, STYX, SUDS3, SUFU, SUZ12, SVOPL, SWAP70, SWSAP1, SYMPK, SYNCRIP, SYNPO, SYT12, SYT3, TAB2, TAB3, TADA2A, TADA3, TAF13, TAF15, TAF5, TAMM41, TARDBP, TASP1, TATDN3, TBC1D22A, TBC1D9, TBCB, TBCK, TBPL1, TBX15, TBX21, TBXAS1, TCEA3, TCFL5, TCP1, TDRD3, TDRD5, TDRD6, TECR, TECTA, TECTB, TEFM, TEKT5, TEN1, TENT4A, TEX9, TFPI, THRAP3, TIMELESS, TIMM17A, TIMM9, TIMMDC1, TIRAP, TKT, TKTL1, TLK1, TMBIM1, TMCO6, TMEM116, TMEM123, TMEM138, TMEM14A, TMEM165, TMEM175, TMEM212, TMEM218, TMEM231, TMEM248, TMEM250, TMEM255A, TMEM38A, TMEM39A, TMEM39B, TMEM53, TMEM62, TMEM65, TMEM9, TMIGD1, TMTC3, TMX1, TMX2, TMX3, TNF, TNFRSF21, TNNC1, TNNT1, TNR, TNS1, TNS4, TOLLIP, TOM1, TOM1L2, TOX2, TP53I11, TPI1, TPST2, TRAF3, TRAM1, TRAP1, TRAPPC1, TRAPPC3, TRAPPC8, TRERF1, TRIM29, TRIM63, TRMT10C, TRMT1L, TRMT2A, TRMT61A, TROAP, TSG101, TSGA10IP, TSLIG1, TSPAN12, TSPAN2, TSPYL2, TSTD2, TTC21A, TTC33, TTC7A, TTI1, TTLL6, TUBE1, TULP4, TUSC2, TUSC3, TWNK, TXLNB, TXLNG, TXNDC15, TYW5, UAP1L1, UBE2G2, UBE2J2, UBE2K, UBE2N, UBFD1, UBL3, UBR7, UBXN2B, UFM1, UFSP2, UGT8, UHRF1, UPF1, UPF3B, UPK1A, UPK1B, UROC1, USP19, USP30, USP44, USP50, USP7, USP9X, UTP14A, UTP23, UTP4, VAMP4, VASH2, VAT1, VAV1, VGLL2, VIPAS39, VLDLR, VPS11, VPS37A, VPS41, VTI1B, VWA3B, VWA5B2, WASHC3, WDPCP, WDR18, WDR62, WDR74, WDR82, WFDC1, WIPF2, WNT10B, WNT8A, WNT8B, WWC2, XIAP, XIRP1, XKRX, XPO5, YEATS2, YEATS4, YES1, YJEFN3, YKT6, YPEL5, ZBBX, ZBTB25, ZBTB33, ZBTB39, ZBTB6, ZC3H7B, ZFYVE16, ZFYVE9, ZHX1, ZHX3, ZMIZ2, ZMYM3, ZNF207, ZNF217, ZNF385A, ZNF410, ZNF469, ZNF512, ZNF574, ZNF622, ZNF646, ZNF654, ZNF821, ZNF830, ZRANB1, ZRANB3, ZSWIM4, ZUP1
